Source: Rummagene, which extracts columns of genes from supplementary tables. Genes are given as human symbols even where the study used another organism, and not in the table's order.

Genes (5): PCNA MDM4 YAP1 LATS1 GAPDH
Column: 12672_2022_Article_512.nxml--Names
Caption: quantified using the BCA protein quantification kit (Beyotime Biotechnology, Shanghai, China). Total protein lysates (**2**)  AntibodiesGAPDHKi-67MDM4PCNAcaspase9caspase3Anti-mouse IgG (H + L)YAPLATS1

Paper: PMC9249964
